Paper: PMC12826702
Source: Rummagene, which extracts columns of genes from supplementary tables. Genes are given as human symbols even where the study used another organism, and not in the table's order.

Column: IEPI_18_2606041.nxml-Table_3-Gene
Genes (7): NBPF20 SPIDR SREBF1 CHLSN ABHD5 CPT1A TXNIP

Column: IEPI_A_2606041_SM4256.pdf-0-Gene
Genes (5): PFKFB2 TXNIP ABHD5 TSLP NBPF20

Column: IEPI_A_2606041_SM4256.pdf-1-Gene
Genes (5): POR GPR63 RREB1 CHLSN JARID2

Column: IEPI_A_2606041_SM4256.pdf-3-Gene
Genes (6): AKAP1 MBTPS1 SREBF1 TOP6BL KIF2B ME3
